Source: Rummagene, which extracts columns of genes from supplementary tables. Genes are given as human symbols even where the study used another organism, and not in the table's order.

Genes (163): RBFOX1, NEGR1, HNMT, CLEC3B, P2RY14, PRRG1, SPTA1, NHSL1, SHISA6, SYDE2, SLC9A2, MTERF4, CTH, RGS17, KCNH2, ASB4, PPP1R10, KCNJ5, SLC26A3, EGFLAM, KLHL13, FIGN, STARD10, KCNA1, LRRC15, HTRA1, RARB, TBC1D10C, ADGRG6, SYT3, FAM156A, LAMB3, H2BC21, SMIM5, ALDH1L2, GRAMD4, SBK3, EPB41L4B, SBK2, ART5, CTLA4, PLEKHA5, PPM1K, LRRTM3, ACOT1, QSOX2, HPF1, MYRF, ENPP2, ATCAY, EPHA7, ITGB6, KLHL38, PFKFB1, FKBP2, IRF2BP2, AGTPBP1, TBX5, SPSB1, BCL2L11, CLCN1, A2M, ADAMTS7, PLA2G4E, METAP1D, GFOD2, PLXNB1, RAB11FIP1, AUTS2, RGS2, IL15, TRIM7, SYN3, CYB5R2, CELSR3, PLAGL1, MAOB, MMP15, ANGPT1, UCP3, KDM6A, LGALS4, P3H4, KCNV2, CRHR2, SLIT2, NOS1AP, LAT2, STAT5A, WNT5A, CAMK2A, ERBB4, WHRN, KCND2, WNK2, LRP4, MED12L, PPIP5K2, RGS7, ALDOB, TGFBR3L, GYPC, DHRS7C, RNF207, GFRA4, HSD17B14, TMEM35A, SCARA5, SNED1, DPP4, DPF3, SLC26A6, MME, PDP2, PLAG1, TMEM82, SORT1, CMSS1, PTTG1, TET1, PHKG1, GGCX, SETBP1, TLCD4, NCKAP5, PITPNM3, RTN2, PCDHGA12, GABRG3, CCDC171, GPD2, SYT7, SLC16A7, PDZRN4, ADRA1B, CELSR2, CARNS1, KIF6, AQP4, TBC1D4, SOX6, BBS2, COL6A6, UPK3B, ADAMTSL3, ST6GALNAC3, GABRR2, RGS6, RP1, DIXDC1, KCNJ2, CFD, ERICH3, HMGN5, LSAMP, SELENBP1, PEX6, EFNB3, KCNQ1, ANKRD63, EMILIN2, SLC22A3, TPPP
Column: mmc9.xlsx-table_S8-A_Upregulated

Genes (187): DDAH1, HSPB6, COL11A1, LOXL3, ANKRD23, PACSIN1, FREM1, FSTL1, HSPB1, LAMC2, THBS4, OLFML3, SRXN1, CARHSP1, OTUD1, SYT12, ARHGAP11A, TUBA1C, TNMD, FGF6, CYSTM1, CMKLR1, WDFY1, COMT, ATF3, CPXM2, PLEKHO1, MRC2, FXYD5, IGFBP7, CCND2, SLC30A4, IFNGR1, ZNF423, MLLT11, LTBP2, RCAN1, MEOX1, TGFB2, PRUNE2, PPP1R3C, FAM20C, HSPA1L, TMEM200B, PLA1A, CILP, CD44, AQP8, PLCG2, RAPGEF1, NR4A3, MFAP5, SLC22A4, TSPAN9, BGN, NKD2, LOXL2, MAFK, CHODL, PANX1, RAB31, CDKL2, SLC39A6, BEX1, RASL11B, PRNP, A4GALT, OTULIN, PDLIM1, POSTN, LOX, CCND1, ARHGAP9, TMEM62, XIRP1, VCAN, MOCOS, COL8A1, NUDT18, SERPINE1, SLC9A3, LMCD1, MYOT, HSPA1A, KLHL34, MED10, CYB561, RNF115, ADAMTS20, SERPINF1, TTLL7, NABP1, BEST3, ACTA1, P3H2, BCL2, ASPN, CYS1, DBN1, MYH7, NUAK1, FBLN2, SPCS3, COL12A1, ELL2, UCHL1, GPR153, FRZB, HBEGF, GAS2L3, EDN3, GRIP1, SHISA3, ABRA, BAG2, RAI14, KREMEN1, SAMD5, TBX15, COL1A2, USP28, MYH10, PDE8A, FIBIN, GSTO1, VGLL2, PHLDA1, GASK1B, PMEPA1, NQO1, SYNPO2L, THBS1, RTN4, SSC5D, TLR2, FHL1, HSPA1B, NIBAN2, LMOD2, HAGH, UNC5B, EMP1, ANGPTL7, ENDOD1, STAG3, SPATS1, SLC6A6, TGM2, SEMA3B, PALM2AKAP2, MAD2L1BP, CRISPLD1, FLNC, NLRC3, PRG4, TGIF1, MARVELD2, ABCB4, UCK2, SPSB4, SPARC, TUBB2A, PTCH2, ANKRD1, LBP, ASS1, RRP12, BDH1, GSTA1, NRAP, CDV3, SNTB1, CAPG, ETV5, CLIC5, ADCY7, DNAJA4, FAM13A, ENAH, NUPR1, PLP2, NPPB, XIRP2, COL5A2, KCTD11, TRIM16, PFKP
Column: mmc9.xlsx-table_S8-B_Downregulated

Paper: PMC12208340
